Paper: PMC8237754
Gene lists read by software from the paper's tables and supplementary files (Rummagene). Names were converted to human gene symbols, whatever the organism studied; row order is not kept.

Column: fcell-09-675599.nxml--Epigenetic_factor
Caption: **Table 2**  Epigenetic factors involved in autophagy signalingSIRT1BRD4HDAC4/5p300HAT1EZH2G9aKDM2ACARM1DNMT1H2BGCN5hMOF
Genes (11): EP300, H2BC21, EZH2, SIRT1, CARM1, HAT1, KDM2A, DNMT1, BRD4, KAT2A, KAT8
